Gene lists read by software from the paper's tables and supplementary files (Rummagene). Names were converted to human gene symbols, whatever the organism studied; row order is not kept.

Genes (26): ADD1, ARPC2, BZW1, CDK5R2, CREB1, DNAJB2, ETF1, FRK, FZD5, GRM1, HDAC3, HSPA4, HSPA9, HTT, MAP3K5, MED23, NELFA, PPARGC1B, RPS12, S100P, SF3B1, SKP1, SUMO1, TCERG1, UBE2D2, WDR1
Column: 1471-2377-12-47.nxml--Symbol
Caption: score were reported for locations in close vicinity in four distinct chromosomal regions: i **2**  Candidate list of genetic modifiersSUMO1BZW1SF3B1CREB1FZD5DNAJB2CDK5R2ARPC2S100PWDR1ADD1HTTWHSC2HSPA4SKP1ETF1HSPA9UBE2D2HDAC3TCERG1PPARGC1BFRKRPS12MED23MAP3K5GRM1

Genes (77): ADD1, AP1M2, ARPC2, ATP5F1D, BZW1, CACTIN, CASP8, CCT2, CDK5R2, CPLX1, CPSF3, CREB1, DAPK3, DDX39A, DNAJB1, DNAJB2, DNM2, DRD5, EEF2, EPOR, EPS15L1, ETF1, FRK, FZD5, FZR1, GABBR1, GFRA3, GRIN3B, GRK4, GRM1, HDAC3, HSPA4, HSPA9, HTT, INSR, JAK3, JUND, LMNB2, MAP2K2, MAP3K5, MCOLN1, MED23, MYO1F, NELFA, NRTN, NUP107, NUP153, P2RY11, PDE4A, PIK3R2, PIN1, PPARGC1B, PRKACA, RAB11B, RAB8A, REXO1, ROCK2, RPL18A, RPS12, RPS15, S100P, SF3B1, SIRT6, SKP1, SMARCA4, SUMO1, TAAR1, TAAR2, TAAR5, TAAR6, TAAR8, TAAR9, TCERG1, UBE2D2, UPF1, WDR1, XAB2
Column: 1471-2377-12-47-S8.xls-Sheet1-Symbol
Caption: at 5q31-32 and LOD2 = 3.14 at 5q32 and iv 6q22-24 with LOD1 = 2.2**8**  Additional file 8List of HD-relevant genes located in chromosomal loci, for which suggestive linkage with age of onset has been reported. Excel file with table of HD-relevant genes located in chromosomal regions, for which suggested evidence for linkage has previously been found in two independent studies [24,26]. The table lists the TVS and chromosomal location for each gene  Click here for file

Genes (687): AARS1, ABCG2, ACACA, ACAT1, ACE, ACTB, ACTG2, ADAP2, ADCY1, ADCYAP1, ADD1, ADORA2A, AFDN, AFF2, AFG3L2, AGO2, AHCY, AKR1C3, AKT1, AKT2, ALDOA, ALPL, AP1B1, AP1G1, AP1S2, AP2A2, APAF1, API5, APOBEC3B, APOE, ARCN1, ARF4, ARHGAP17, ARHGAP33, ARHGAP35, ARHGEF6, ARPC2, ASIC1, ASIC2, ASPH, ATF3, ATG5, ATG7, ATP1A1, ATP5F1A, ATP5F1B, ATP5F1D, ATP5PB, ATP5PD, ATP6V1A, ATP6V1B1, ATP6V1E1, ATP6V1H, ATP7A, ATXN2, BACE2, BAG1, BAG3, BARX1, BCL2, BDNF, BECN1, BIN1, BIN3, BMP2K, BRIX1, BTRC, BUB1B, BUB3, BZW1, CA1, CACNA1D, CACNA2D1, CACTIN, CALM1, CAP1, CAPN1, CAPN2, CAPN5, CARD16, CASP1, CASP2, CASP3, CASP6, CASP7, CAT, CAV1, CCL5, CCNB1, CCR10, CCT2, CCT4, CCT5, CCT6A, CCT7, CDC50A, CDC5L, CDH13, CDK5, CDK5R1, CDK5R2, CFL1, CHMP4A, CHMP4B, CHUK, CILK1, CLIC3, CLIP1, CLPB, CLTA, CLTC, CNOT1, CNR1, CNR2, CNTF, COX6C, CPLX2, CPSF2, CPSF3, CPT1A, CREB1, CREBBP, CRNKL1, CRYAB, CS, CSE1L, CSNK2A1, CSNK2B, CSRP2, CTNNB1, CTSD, CTSL, CUL1, CUL2, CYB5R1, DAB1, DAPK2, DCAF1, DDX39A, DHRS2, DHX8, DLG4, DNAJA1, DNAJA2, DNAJB1, DNAJB2, DNAJB4, DNAJB6, DNAJB8, DNAJC13, DNAJC21, DNAJC7, DNM1, DNM1L, DNM2, DRD1, DRD2, DUOX2, DUSP7, DYNC1H1, DYNC1I2, DYNLRB2, DZIP1, EBP, EDF1, EEF1A2, EEF2, EFTUD2, EGF, EGLN1, EIF2S2, EIF2S3, EIF3A, EIF3B, EIF3E, EIF3I, EIF5, EN1, ENPP5, EPB41L3, EPOR, EPS15, EPS15L1, EPX, ERCC3, ERCC5, ETF1, F8A1, FAH, FARSB, FBXO25, FEZ2, FGA, FGF2, FNTA, FNTB, FOXO3, FPR1, FRK, FXYD5, FZD5, FZR1, G3BP2, GABRG2, GAPDH, GBF1, GDNF, GLP1R, GNAI1, GNAS, GNB1, GOT1, GPD1, GPI, GPM6A, GRIA1, GRIA2, GRIA3, GRIA4, GRIN1, GRIN2B, GRM1, GRM2, GRM5, GSK3B, GSPT1, GTPBP4, HAP1, HDAC1, HDAC2, HDAC3, HDAC4, HDAC6, HDAC9, HIP1, HMGA2, HMGB1, HMGB2, HMGCR, HMGCS1, HNRNPA1, HPS6, HSD17B12, HSF1, HSP90AA1, HSPA1A, HSPA2, HSPA4, HSPA5, HSPA8, HSPA9, HSPB1, HSPB3, HSPB6, HSPB7, HSPB8, HTR1A, HTR1F, HTR2C, HTR6, HTRA2, HTT, HYPK, IGF1, IKBKB, IKBKG, IL18BP, IMPA1, INTS1, INTS11, INTS15, INTS2, INTS4, INTS5, INTS7, INTS8, INTS9, IPO5, IRAK1, IRS2, ISY1, ITGA2B, ITPKA, ITPR1, ITSN1, ITSN2, JUN, JUND, KAT2A, KCNA1, KCNJ11, KCNJ16, KIF11, KIF5B, KLK10, KLK11, KLKB1, KMO, LAMP1, LAMP2, LEF1, LGALS3, LMNB2, LPL, MACF1, MAP2K1, MAP2K3, MAP2K4, MAP2K6, MAP3K1, MAP3K10, MAP3K11, MAP3K5, MAP3K9, MAPK10, MAPK8, MAPK8IP1, MAPK9, MED13L, MED23, MEF2A, MEPCE, MFN2, MGMT, MLF1, MLF2, MMP10, MMP14, MMP23B, MPI, MSH2, MSH3, MSLN, MTMR2, MTOR, MTREX, MYCBP2, MYH10, NAA10, NAPA, NBAS, NCOR1, NDUFB10, NDUFV1, NEGR1, NEK8, NELFA, NELFB, NELFCD, NELFE, NFATC2, NGF, NISCH, NLK, NOG, NOL11, NOS1, NPAS4, NPLOC4, NPY, NR1D1, NR1H2, NR1H3, NRBP1, NRG1, NRTN, NSF, NUDT1, NUP107, NUP153, NUP155, NUP160, NUP62, NUP98, NUTF2, OGG1, PACSIN2, PAF1, PAK1, PANX3, PCBP3, PCDH17, PDE1A, PDE2A, PDE4A, PDE4B, PDE4D, PDE8B, PDHA1, PDZD2, PES1, PEX6, PFKM, PFN1, PFN2, PGK1, PIK3C2A, PIK3C3, PIK3CA, PIK3CB, PIN1, PITPNB, PKM, PKN2, PLCE1, PLK1, PLRG1, PODXL, POLR2A, POLR2B, PPARG, PPARGC1A, PPARGC1B, PPM1B, PPP3CA, PPP3R1, PRAME, PRC1, PREB, PRIM1, PRKACA, PRKCB, PRKN, PRNP, PROM2, PRPF19, PRPF31, PRPF8, PSMA1, PSMA5, PSMA7, PSMB2, PSMB3, PSMB5, PSMB6, PSMB7, PSMC2, PSMC3, PSMC5, PSMC6, PSMD11, PSMD14, PSMD2, PSMD3, PSMD4, PSMD7, PSMD8, PSME3, PTCH1, PTEN, PTGES, PTGS2, PUM2, RAB11A, RAB11B, RAB1A, RAB20, RAB5A, RAD54B, RAN, RANBP2, RAP2B, RAPGEF3, RASD2, RASGRP1, RBPMS, RCAN1, RCL1, REST, REXO1, RHEB, RHOBTB1, RIPK2, ROCK1, ROCK2, RORB, RPAP3, RPL13, RPL14, RPL15, RPL17, RPL18, RPL18A, RPL19, RPL22, RPL23, RPL24, RPL26, RPL31, RPL35, RPL39, RPL5, RPL6, RPL7, RPL7A, RPL8, RPLP0, RPS10, RPS12, RPS15, RPS16, RPS18, RPS2, RPS21, RPS3, RPS3A, RPS5, RPS6KA5, RPS6KB2, RPS6KC1, RPSA, RRP1, S100P, SAE1, SCAMP5, SCFD1, SCN1A, SCX, SDHA, SDHB, SEC23A, SEC61A2, SENP2, SEPHS1, SEPTIN7, SERPINB5, SF3A3, SF3B1, SF3B2, SF3B3, SF3B4, SFN, SH3BGRL3, SH3GL3, SIAH1, SIN3A, SIRT1, SIRT2, SIRT4, SKP1, SLC13A1, SLC18A2, SLC1A2, SLC20A2, SLC22A12, SLC25A14, SLC25A4, SLC2A1, SLC6A1, SLC6A2, SLC6A3, SLC6A4, SLC7A5, SLC8A2, SLC8A3, SLCO1A2, SLU7, SMARCA4, SMARCC2, SMC3, SMG1, SMG5, SNAP25, SNAP29, SNAP91, SNRNP200, SNRPB, SNRPD1, SNRPD2, SNRPD3, SNRPF, SNRPG, SNU13, SNW1, SOD1, SORL1, SP1, SPCS1, SPCS3, SPHK2, SPPL2C, SPTLC1, SQSTM1, SREBF1, SREBF2, SREK1, SRRT, SSRP1, STIP1, STRN4, STUB1, STX1A, STXBP1, SUMO1, SUMO3, SUPT16H, SUPT5H, SYNJ1, SYVN1, TAF4, TAF4B, TAF9B, TANGO6, TAOK1, TCERG1, TCP1, TEKT1, TFDP2, TFEB, TFG, TFPI, TGDS, TGM2, TIMP3, TLN2, TMOD3, TMPRSS3, TNNT1, TOMM22, TP53, TP73, TRAF5, TRIO, TRPV6, TRRAP, TSC1, TSC2, TSG101, TTI1, TUBA1A, TUBA3C, TUBB, TUBB4B, U2AF1, UBA1, UBA2, UBB, UBC, UBE2A, UBE2D2, UBE2D3, UBE2H, UBE2I, UBE2K, UBE2N, UBE2V2, UBE3A, UBQLN1, UCHL1, UCHL3, UCP2, UFD1, UHRF2, ULK1, UPF1, UPF2, UPRT, UQCRB, USP9X, VAMP1, VCP, VDAC2, VPS11, VPS13A, VPS25, VPS28, VPS4A, VPS4B, VPS53, WDR1, WDR33, WDR43, WIPF1, WIPI2, XAB2, XIAP, XRCC6, YAP1, YWHAE, YWHAZ, ZC3H3, ZDHHC13, ZDHHC17, ZMYND8, ZNF362, ZNF423, ZNF84
Column: 1471-2377-12-47-S1.xls-Filtered_gene_list-Gene_symbol
Caption: of 532 genes, for which a causal relationship to HD is indicated. An additional **1**  Additional file 1HD-relevant genes. Excel file with the list of 694 HD-relevant genes used for analyses and their corresponding TVS and the list of genes as downloaded from HD Crossroads. Note that the first gene list also includes genes provided directly from the HD Crossroads curators, which are not included in the downloaded gene list  Click here for file

Genes (791): AADAT, AAK1, AARS1, ABCG2, ABHD6, ACACA, ACADM, ACE, ACHE, ACIN1, ACTB, ACTG2, ACTN1, ACTN2, ADAP2, ADCY1, ADCYAP1R1, ADD1, ADORA1, ADORA2A, ADORA2B, AFDN, AFG3L2, AGO2, AHCY, AIP, AKT1, AKT2, AMT, AP1B1, AP1G1, AP1M2, AP1S2, AP2A1, AP2A2, AP2M1, APAF1, API5, APLP2, APOBEC3B, APOE, AR, ARCN1, ARF4, ARFIP2, ARHGAP17, ARHGAP33, ARHGAP35, ASPH, ATF3, ATG5, ATG7, ATM, ATP1A1, ATP1A3, ATP5F1A, ATP5F1B, ATP5F1D, ATP5PD, ATP6V0A1, ATP6V1A, ATP6V1B1, ATP6V1B2, ATP6V1E1, ATP6V1H, B4GALT6, BACE2, BAD, BAG1, BAG3, BARX1, BAX, BCL2, BDNF, BECN1, BLTP2, BMP2K, BZW1, CACNA1B, CACNA1D, CACNA2D1, CALM1, CAPN1, CAPN2, CAPN5, CASP1, CASP12, CASP2, CASP3, CASP6, CASP7, CASP8, CASP9, CAT, CAV1, CAV2, CAV3, CBS, CCL5, CCR10, CCT2, CCT4, CCT5, CCT6A, CCT7, CDC5L, CDH13, CDK5, CDK5R1, CFL1, CFL2, CHAT, CHMP4A, CHMP4B, CHRM1, CHRM2, CHRM3, CHRM4, CHRM5, CILK1, CLIP1, CLPB, CLTC, CNOT1, CNR1, CNR2, CNTF, COMT, COX6C, CPLX1, CPLX2, CPT1A, CREB1, CREBBP, CRNKL1, CS, CSE1L, CSNK2A1, CSNK2B, CTNNB1, CTSB, CTSD, CTSL, CUL2, CXCR3, CYB5R1, DAB1, DAGLA, DAGLB, DAPK1, DAPK2, DAPK3, DBN1, DCLK3, DCTN1, DDX39A, DGCR2, DHX8, DLAT, DLD, DLG3, DLG4, DLST, DNAJB1, DNAJB2, DNAJB4, DNAJB6, DNAJB8, DNAJC13, DNAJC21, DNAJC5, DNAJC7, DNM1, DNM1L, DNM2, DRD1, DRD2, DRD3, DRD4, DRD5, DUOX2, DUSP18, DUSP5, DUSP7, DYNC1H1, DYNC1I2, EDF1, EEF1A2, EEF2, EFTUD2, EGF, EGLN2, EIF2S2, EIF2S3, EIF3A, EIF3E, EIF5, EN1, ENPP5, EPB41L3, EPN1, EPN2, EPOR, EPRS1, EPX, ETF1, F8A1, FAAH, FAH, FARSB, FCGR1A, FEN1, FEZ2, FGA, FGF2, FNTA, FNTB, FOXO3, FPR1, FRK, FTH1, FTL, FUS, FXYD5, FZD5, GABBR1, GABRA1, GABRG2, GAD2, GAPDH, GBF1, GDNF, GFRA1, GFRA2, GFRA3, GFRA4, GLP1R, GLUL, GNAI1, GNB1, GNRHR, GPD1, GPHRB, GPI, GPM6A, GPX1, GRIA1, GRIA2, GRIA3, GRIA4, GRIN1, GRIN2A, GRIN2B, GRIN2C, GRIN2D, GRIN3A, GRIN3B, GRK1, GRK2, GRK3, GRK4, GRK5, GRK6, GRK7, GRM1, GRM2, GRM3, GRM4, GRM5, GRM6, GRM7, GRM8, GSK3A, GSK3B, GSPT1, GTPBP4, HAAO, HAP1, HAT1, HCRT, HCRTR1, HCRTR2, HDAC1, HDAC10, HDAC11, HDAC2, HDAC3, HDAC4, HDAC5, HDAC6, HDAC7, HDAC8, HDAC9, HIF1A, HIP1, HMGA2, HMGB1, HMGB2, HMGCS1, HMOX1, HNMT, HPS6, HSD17B12, HSD17B14, HSF1, HSF4, HSP90AA1, HSPA1A, HSPA2, HSPA4, HSPA5, HSPA8, HSPA9, HSPB1, HSPB3, HSPB7, HSPB8, HTR1A, HTR1B, HTR2C, HTR6, HTR7, HTRA2, HTT, HYPK, IDO1, IFT57, IGF1, IKBKB, IL6R, IL6ST, ILKAP, IMPA1, INSR, IPO5, IRAK1, IRS2, ITGA2B, ITPR1, ITPR2, ITPR3, ITSN1, JAK1, JAK2, JAK3, JUN, KAT2A, KCNA1, KCNJ16, KDR, KIF5B, KIFAP3, KLC1, KLK10, KLK11, KLKB1, KMO, KYNU, LAMP1, LAMP2, LGALS3, LIFR, LMNB2, LPAR4, LPAR6, LPL, LTB4R, MACF1, MAGI2, MAOA, MAOB, MAP2K1, MAP2K2, MAP2K4, MAP2K6, MAP3K1, MAP3K10, MAP3K11, MAP3K15, MAP3K5, MAPK1, MAPK10, MAPK14, MAPK3, MAPK8, MAPK8IP1, MAPK9, MCHR1, MCHR2, MCOLN1, MCTP1, MED13L, MED23, MEF2A, MELTF, MFN2, MGLL, MGMT, MLF1, MLF2, MMP10, MMP14, MMP23B, MPI, MSH2, MSH3, MSH6, MSLN, MTMR2, MTNR1A, MTNR1B, MTOR, MYH10, MYO1F, NAIP, NAPA, NBAS, NCOR1, NDUFB10, NDUFV1, NEGR1, NEK8, NFE2L2, NFKB1, NGF, NLK, NOG, NOS1, NOS2, NPAS4, NR1D1, NR1H2, NR1H3, NRF1, NRG1, NRTN, NSF, NTRK1, NTRK2, NTRK3, NUP155, NUTF2, OGDH, OGG1, OPRD1, OPRK1, OPRL1, OPRM1, OPTN, P2RX1, P2RX2, P2RX3, P2RX4, P2RX5, P2RY1, P2RY11, P2RY12, P2RY13, P2RY14, P2RY2, P2RY4, P2RY6, P2RY8, PACSIN1, PACSIN2, PAF1, PAK1, PAN2, PANK2, PCBP3, PCDH17, PDE10A, PDE1A, PDE1B, PDE2A, PDE4A, PDE4B, PDE4D, PDE5A, PDE8B, PDHA1, PDIA2, PDK1, PES1, PEX6, PFN1, PFN2, PHLPP1, PIK3C3, PIK3CA, PIK3CB, PIK3R1, PIK3R2, PIK3R4, PIN1, PITPNB, PLD3, PLK1, PLRG1, PLS3, POLR2A, POLR2B, PPARD, PPARG, PPARGC1A, PPARGC1B, PPID, PPIF, PPP1CA, PPP1R3D, PPP3CA, PREB, PRIM1, PRKAB1, PRKACA, PRKACB, PRKACG, PRKAR1A, PRKAR1B, PRKAR2A, PRKAR2B, PRKCA, PRKCB, PRKCD, PRKCE, PRKCZ, PRKN, PRNP, PRPF31, PRPF8, PSEN1, PSEN2, PSMA1, PSMA7, PSMB2, PSMB3, PSMB5, PSMB6, PSMB7, PSMC2, PSMC3, PSMD11, PSMD14, PSMD7, PSME3, PTCH1, PTGES, PTGS2, PTPN5, PUM2, RAB11A, RAB1A, RAB20, RAB31, RAB5A, RAB8A, RAD54B, RAN, RASD2, RASGRP1, RBPMS, RCAN1, REST, REXO1, RHEB, RHOA, RHOBTB1, RIOK1, RIPK2, RNF128, RNLS, ROCK1, ROCK2, RORB, RPL13, RPL14, RPL15, RPL17, RPL18, RPL18A, RPL19, RPL22, RPL23, RPL24, RPL26, RPL31, RPL35, RPL39, RPL5, RPL6, RPL7, RPL7A, RPL8, RPLP0, RPS10, RPS12, RPS15, RPS16, RPS18, RPS2, RPS21, RPS3, RPS3A, RPS5, RPS6KA5, RPS6KB1, RPS6KC1, RPSA, RRAS, RRS1, RXRA, RXRB, RXRG, RYK, RYR1, RYR2, RYR3, S100P, SCAMP5, SCFD1, SCN4B, SENP2, SERPINB5, SETDB1, SF3A3, SF3B1, SF3B3, SF3B4, SH3BGRL3, SH3GL3, SIAH1, SIN3A, SIRT1, SIRT2, SIRT3, SIRT4, SIRT5, SIRT6, SIRT7, SLC11A2, SLC13A1, SLC18A1, SLC18A2, SLC1A1, SLC1A2, SLC1A3, SLC20A2, SLC22A12, SLC25A4, SLC2A1, SLC2A3, SLC32A1, SLC38A3, SLC6A1, SLC6A11, SLC6A12, SLC6A13, SLC6A2, SLC6A3, SLC6A4, SLC6A5, SLC6A9, SLC7A5, SLC9A5, SLCO1A2, SMC3, SNAP25, SNAP29, SNAP91, SNRNP200, SNRPB, SNRPD1, SNRPD2, SNRPD3, SNRPF, SNRPG, SNU13, SNW1, SNX1, SOD1, SOD2, SORL1, SP1, SPCS1, SPCS3, SPHK2, SPPL2C, SRC, SREBF1, SREBF2, SRRT, STAT5A, STAT5B, STIM1, STRN, STUB1, STX1A, STXBP1, SUPT16H, SUPT5H, SYN1, SYN2, SYN3, SYNJ1, SYNJ2, TAAR1, TAAR2, TAAR5, TAAR6, TAAR8, TAAR9, TAC1, TAC3, TAF4, TAF4B, TCERG1, TCP1, TDO2, TFEB, TFG, TFPI, TGDS, TGM2, TH, THRA, THRB, TIMP3, TLN2, TLR4, TMOD3, TNFRSF10A, TNNT1, TP53, TP73, TPH1, TPH2, TRIO, TRPC1, TRPC4, TRPC5, TRPM2, TRPM7, TRPV6, TUBA1A, TUBA3C, TUBB, U2AF1, UBA1, UBA2, UBB, UBC, UBE2A, UBE2D2, UBE2D3, UBE2H, UBE2I, UBE2K, UBE2N, UBE2V2, UBQLN1, UCHL1, UCHL3, UCKL1, UQCRB, USP9X, VAMP1, VCP, VDAC1, VDAC2, VDAC3, VEGFA, VPS25, VPS28, VPS33A, VPS4A, VPS4B, VPS53, WIPI2, XAB2, XBP1, XIAP, YAP1, YWHAB, YWHAE, YWHAH, YWHAZ, ZDHHC17, ZMAT3, ZMYND8, ZNF423, ZNF84
Column: 1471-2377-12-47-S1.xls-Downloaded_gene_list-Gene_symbol

Paper: PMC3492045
